Paper: PMC7782707 (part 8 of 9)
Source: Rummagene, which extracts columns of genes from supplementary tables. Genes are given as human symbols even where the study used another organism, and not in the table's order.

Column: 41467_2020_20358_MOESM9_ESM.xlsx-MAST-upregulated-gene
Caption: of DEGs were detected in each cell type (Supplementary Fig. 3a and Supplementary Data **6**)  Supplementary Data 6
Genes (1096): EPDR1, MRAS, C1QTNF2, IL11RA, SEC62, CFH, ARMCX1, IGF1, ZRSR2, SPEG, EPS8, TWSG1, VSNL1, MGAT1, EPHX1, RARRES2, SELENOP, ITIH5, SERTM1, CD3D, DIRAS3, PDPN, NBPF1, CALD1, MYOF, MINDY3, MMP23B, ANKRD40, IGFBP3, NTM, CCDC80, UAP1, TPM2, NDN, ESR1, TCIM, RNF26, MOB2, CPED1, SAR1A, C5AR1, NR2F1, LARP6, CREBL2, THY1, EFEMP1, CTSL, LOXL1, AK1, KRT14, CADM3, MICOS10, TMEM243, DPT, PTHLH, CLTB, GIGYF1, CRY2, MCOLN3, RMDN1, TMEM14A, PHGDH, CDH13, EDNRA, TCF7L2, MOB4, FIBIN, YAP1, DNAJC12, TUBB, KIF22, TNFRSF1A, GPNMB, CHMP3, ITGB8, CALHM2, RAB31, SLC25A26, PCNP, UACA, DHRS3, FAM13A, PCDH18, HSD17B14, ISCU, GSTM3, EMCN, FXYD6, LGALS3BP, TMEM237, TNXB, PTGIS, NGRN, SMTN, FBN1, CLDND1, AOX1, ARL3, MRPL16, TYW3, MLF1, EBF1, GOLM1, ITGBL1, FBXO3, TUBA1A, NDRG3, PLEKHA1, GPM6B, KCNN3, NFE2L1, CYB5R3, CSRP1, ZBTB16, VAMP5, NFIA, CDC50B, PRELP, BRI3, HYI, TMEM47, CTDSP2, VIT, ID1, RINT1, CEBPD, P4HA3, ESD, MRPS26, EFHD1, LRP6, COL14A1, ZNF385D, COXFA4L2, IL33, LBH, RAB9A, FAM133A, IGFBP4, GSTM5, ANXA2, PPIC, SERPINB8, CXCL12, EGFL6, TCTN1, C1QC, CD248, TUBB6, S100A10, C14orf132, CLIC2, ISLR, CXCL14, GAS7, TLE1, TFF3, CHCHD6, RRAGA, CFAP410, ANXA5, PLBD1, RPS17, CCL3L1, ISL1, SPRY1, CNTN4, CHRD, MMP19, LTBP4, TULP3, CCL3, MECP2, PLD3, WEE1, GGA2, IRF1, OMD, ZFP36, TMEM185A, STRN3, TRIM22, SGCB, PAFAH1B2, LY96, SORBS3, S100A16, PCP4, NUPR1, LRP1, PAQR7, CTTN, PTGDS, CWC27, HSD17B13, CLDN5, TM2D3, RARRES1, PLEKHA5, ST8SIA1, ABCA6, CNN1, ST6GALNAC5, GYPC, F10, HSPB6, FCGRT, APOD, TGFB1I1, OSBPL1A, PLTP, SCPEP1, TCEAL9, SCML1, CD40, REXO2, CTSK, BDKRB1, FXYD3, PTN, TOP2A, EML1, ARL6IP1, EPB41L3, NT5E, PTPRS, UCHL1, TFPI, TRIP10, MARCKS, KRT5, TCEAL1, CST3, FLNA, CCL8, LPP, ZFHX4, FXYD1, TXLNG, ZBED5, MRC2, TPPP3, TSPAN3, TCEA3, MTERF4, DCUN1D4, C11orf96, LURAP1L, MMP2, ARL2, EMP2, BET1, MMP14, RBFOX2, TMEM98, DST, MGP, LMOD1, HNMT, FMOD, KANK2, AKR1C3, PDGFRB, ACTA2, CDC14B, PCSK5, SMDT1, C12orf75, ENTPD1, MT-ATP6, TMEM9, ANAPC13, OLFML1, TBC1D12, SLC71A1, ADAMTSL5, NDRG2, EGFR, ECRG4, CFD, TACSTD2, CYBRD1, TBX3, XG, PAM, DEPP1, PCDH10, PDLIM4, PPARG, WNT16, IGFBP5, SVEP1, CXCL2, NQO2, DAD1, DUSP1, SPRR3, SYNE3, RPS26, ABI3BP, TGFBR3, ARMCX2, PTEN, ADM, AIDA, INTS10, FBLN5, CRISPLD2, GPRC5A, NXT1, CSTA, LIFR, CCN1, VWC2, LRRN4CL, GPX8, CD93, ATP1B1, RARG, SETBP1, TCF4, FAIM2, SNTB2, PTK7, EFNA5, PXN, MYL9, ATP5PD, PDE1A, OLFML3, ZCCHC24, CD163, SCARA3, ARF4, ADIRF, PCLO, PHLDA1, PPP1R14A, MB21D2, ILK, NDC80, SPARC, PER2, NPTN, WLS, AASS, MORF4L2, IL17RD, SAYSD1, CDC42EP4, SELENOW, S100A13, COL3A1, ZBTB20, SRSF6, HSD17B6, PCDH9, ZFP36L2, RFTN2, SFRP4, ADPRM, CLEC2B, MCAM, UBE2D1, H3-5, HBA1, PAMR1, PGRMC1, PCGF2, SBDS, ADAM33, IQSEC1, CPQ, GFRA1, BMERB1, G0S2, SNAPC5, CDKN2C, TCEAL4, LAMB2, LTBP1, C3, SNCG, PTOV1, DDAH1, RASD1, C16orf54, SMPDL3A, TNFAIP2, SYNGR1, CAVIN3, BACH2, CPE, MRGPRF, ITM2C, SSPN, ABCA8, SPARCL1, CD14, BIN1, NRP2, UGDH, MED21, ID3, SPSB1, RERG, NEGR1, MPZL1, MT1M, TLCD4, CNTN1, CLDN12, YPEL5, VCL, SOD3, IFI27, MOXD1, WBP2, FKBP7, H2AZ1, HSPA2, LYVE1, COPZ2, NNMT, FAM114A1, TIMP2, SNAPC3, TGFBR2, AKAP1, S100A8, SLC19A2, TMEM150C, PERP, C12orf57, CYB5A, JUN, ALDH7A1, RIMS2, MEDAG, CD164, ARL5B, TRIP6, LSM3, TIPE3, PFN2, A4GALT, HOXD11, GLIPR1, KLF9, FOS, PLK2, ADH5, AKAP19, TMEM109, COL6A3, LDB2, CSRP2, NDUFAF2, LTBP2, UBE2E2, SLC8A1, CTSF, GNG11, C1S, CLEC7A, BEX3, TMEM119, TCEAL7, PPP3CC, RASSF8, ID4, DSTN, MYLK, KRT10, ZSCAN18, RCN3, TNC, UBE2D4, PMM1, TRIM36, MIDEAS, MATN2, SH3BP5, MRPS24, NDRG1, RAB28, MTUS1, LETMD1, RUNX1T1, VIPR2, HBA2, COL6A2, GAS1, CRIM1, GCA, SNX21, NENF, MS4A4A, HSPB8, BDKRB2, PDGFRA, LRRC8A, MAP1B, SOBP, HCFC1R1, MFGE8, VEGFD, SOD2, AKR7A2, BAD, HBB, CASP7, BNIP3L, MANBAL, DHRS4, TAF9B, SPTBN1, ADAMTS5, PDZRN3, TMEM108, LY6D, COL8A1, ADGRD1, P4HA2, NTRK2, C1QTNF7, ANGPTL2, SVIL, TAGLN, CLEC3B, PPL, BLVRB, SYT1, CD99, ZSCAN2, MAFB, AOC3, C1QA, MS4A7, SGIP1, NARS2, TSPAN4, AKR1C2, KCNJ8, TOMM7, TMCO1, KLF10, DCLK1, TNFRSF12A, CREB5, GUCY1A1, CYB5R1, SFRP2, PAPSS2, SESTD1, CRYAB, TUBB2A, CD34, GADD45G, DDR2, CILP, RTL8A, PRG4, BHLHE41, CLDN4, S100A14, FBXO2, CPB1, OLFML2A, TRIM2, HSPA12B, SERPING1, SLC35F6, TMEM25, COX7A1, FHL1, SPR, ITGB5, PDGFD, ZNF7, LUM, CBR1, MYOT, SERPINI1, ASPN, RBP1, FGFR1, RNASE1, IL13RA1, SLIT2, CFL2, STEAP1, SLC3A2, SNU13, FBXL17, CD36, ACKR3, LRIG1, NFIC, ODAD3, C7, ANKRD35, ADAMTS2, SH3PXD2B, FAM171B, SLC39A13, OGN, EIF1B, PDLIM3, PIP4P2, MYOC, GSDME, AKTIP, JDP2, QSOX1, VAMP2, CCL18, ZFYVE21, GPX3, BAG2, DKK3, EFEMP2, RAB40B, CCL13, NR2F2, MRPL22, UBL3, MT-ND4, AR, SERPINE2, MORN2, MYC, AZI2, A2M, NEU1, EHD2, MNS1, TGFBI, PI16, FOSB, KLK11, FAM162A, POMGNT2, MEF2C, CCND2, ADH1B, RAMP2, EIF4A2, HNRNPH1, ADGRA2, ARID5B, HDAC11, FRZB, ITGB1, THYN1, GALM, COLEC12, IL6ST, LAMP2, SNX7, TSKU, CEBPB, DCN, FAM86B1, SERPINF1, NOTCH3, MYG1, RCN1, PRRX1, PDGFRL, DAAM1, GNG12, GAS6, SLC25A37, JAM3, COL5A2, PI4KB, PLAC9, PRPF31, SPAG16, FGF7, FAM20C, CACNB3, RAMP1, PODN, TUBB4B, TUBE1, RHOQ, CXCL3, PEBP1, RPL21, SELENOM, AOPEP, MFAP4, MTCH1, CCN5, JAG1, TIMP3, CAV2, C1QTNF3, LHFPL6, WWTR1, RBPMS, PDE5A, PEX2, TMEM59, PAWR, DIXDC1, CYB5D2, THBS3, MAF, CDC42SE2, IL1R1, IGFBP2, RGS5, ARHGEF10, C5orf15, NTN4, EDNRB, PRCP, SPON2, ALDH2, MEX3B, MGST3, PRRT2, AXL, IER3, LTBP3, SLC25A4, BTF3L4, ARL4D, GDF15, PCOLCE, SLIT3, PDK4, ENG, COL4A1, LAMA2, CCND1, MICA, NFIX, CCL5, FAP, OAF, ARHGAP29, TWIST1, USP5, SMOC2, POGLUT3, CLMP, TGFB2, CSRNP1, SOX15, HDDC2, SURF1, RGMA, MCUB, PDLIM1, NXPH3, KIAA0930, PMP22, RBPJ, PARVA, ST7L, C1R, MAP3K20, CYGB, ASAP2, CPSF7, PLPP3, COL6A1, RHOB, BRIX1, LPAR6, CCL3L3, DAB2, ITGA1, NBL1, PEPD, CAPN2, CFHR1, PLXDC1, CD59, HTRA1, BOC, ITGB1BP1, WDR74, CD74, CMSS1, COL12A1, FN1, ENPEP, CBX6, MXRA8, SMARCA1, GBP2, CSNK1E, SPRR1A, PPFIBP1, GLT8D2, YPEL2, STOM, FBXO21, CDKN1C, GAL3ST4, SEMA3C, EIF4E3, LSP1, KLF4, PEA15, TBC1D10A, MGST1, DPYSL3, LRRC47, PSD3, GABARAP, CPEB1, ZNF503, GRHPR, RND3, MDK, THNSL2, ACTG2, ATP1A1, COMP, TCF21, HMGN5, LDAF1, AKR1C1, CRABP2, ASPH, PLCE1, AMIGO2, PCYOX1, ERRFI1, VCAN, HIF3A, ATOH8, CXCL1, KITLG, WASL, MS4A6A, CPXM1, FBXO44, PROCR, TMEM106C, S100A2, CNPY4, ANXA2R, EID3, PLVAP, RETREG1, FRMD6, ENPP1, GSN, TM2D1, SMS, PDCD5, NOVA1, SLC40A1, OSR2, FABP5, PLXDC2, IGFBP6, CIZ1, C1QB, RAB23, EGR1, ADAM9, KLF2, MSX1, GIMAP4, SSBP2, GGT5, CSTB, LSM5, CAMK2N1, PTGES, IGFBP7, CCDC90B, RAB34, CNN3, LRRC2, TGM2, EDIL3, SSC5D, CCL2, SRPX, ABL2, NPDC1, SMARCD3, VASN, KRT18, CPVL, LGALS3, ANK2, HOPX, APLP2, APP, CAV1, FBLN1, FILIP1L, BICC1, KRT15, GATM, CRIP2, KLHL23, BGN, TEAD2, CETN3, MFAP2, INSR, ECHDC2, MECR, COL1A1, CENPV, ANTXR1, SGCE, LGMN, SFRP1, CITED2, GEM, CDA, FLCN, TUSC3, BEX5, TOB1, ECM1, GABARAPL1, ATF3, ZDHHC7, CYP27A1, ZFP36L1, HSPB2, PHLDA2, MT-ND2, ADAMTS1, MYH10, ARNT, EMP1, SERPINH1, DTWD1, FBXO17, LRRC17, PNKD, GINM1, LAMP1, CES1, SGCG, DDRGK1, RCAN2, ADISSP, EPHX2, TSPYL1, CYCS, TCEAL3, MRPL34, SRGAP1, DZIP1, TAFA2, TMEM42, CCL21, CREB3L1, F13A1, TPBG, BEX2, ELN, HRH1, CAVIN1, SASH1, SOCS3, MASP1, MEIS1, HINT1, ZNF436, PLS3, DHRS4L2, SNCA, PLEKHJ1, IL32, NFIB, RASL12, GULP1, ANG, RASGEF1B, SDC2, DIO2, FKBP10, PTP4A3, COL16A1, TCEAL5, DES, LAYN, C2orf81, PIK3IP1, TRIM63, C1orf54, PTGFR, BNIP3, STX8, DCHS1, MSC, SOD1, PRICKLE1, ECM2, COL1A2, CDKN2A, TSHZ2, HEBP1, NFATC2, IGDCC4, SCARA5, TMTC1, RIN2, DNM1, NPTX2, RNASE4, CKB, RSPO3, PFDN2, COCH, CD86, PHLDA3, MFAP5, EMC4, BCL7C, CPNE3, MTMR11, AEBP1, PIGH, FBLN2, MT-CYB, ALDH1A2, PIR, GREM1, LAMC1, BIRC7, PGM3, ALDH3A2, RNF13, DBN1, TMT1A, CTHRC1, JAM2, PRAF2, LPAR1, JUNB, DPYD, ABLIM1, NGF, GJA1, NT5C3B, FABP3, KLRB1, ACAT1, PRSS23, PRNP, PELI1, ANGPTL1, MAGEH1, THBS2, CA11, LYZ, NECTIN3, YBX3, CBY1, KRT13, CLEC11A, IMPDH2, S1PR2, L1CAM, CA3, HEXB, CLDN11, SNAI2, LGI4, TOE1, MAGED1, PALM, MT1A, ARHGEF10L, MAPK10, PDLIM2, FST, EGLN2, HLA-DRA, PTGR1, RPL39L, SEPTIN10, PCOLCE2, FSTL1, NLRP1, CCN2, RBMS3, RAI2, CXCL8

Column: 41467_2020_20358_MOESM9_ESM.xlsx-MAST-downregulated-gene
Caption: of DEGs were detected in each cell type (Supplementary Fig. 3a and Supplementary Data **6**)  Supplementary Data 6
Genes (1288): SLC12A8, CCT6A, CYP7B1, FAM120A, ELOVL5, RHEX, CDC40, SLC60A2, YIF1B, DPAGT1, CD58, STMP1, WDR41, BIRC6, CD2AP, COMMD4, PHF3, STX11, SPATA2L, ACTB, SEPTIN7, DDX21, GTF3A, RNF115, KLF6, ATRX, CHST1, UBE2L6, SIGLEC12, TM4SF1, SLC25A40, MS4A3, CAPG, NSMCE1, RBBP8, PSEN1, MAST4, APOC1, EPB41L1, TAX1BP1, SVOPL, DENND11, SHKBP1, SIGLEC8, STAM2, ITPR2, KDM6B, BTAF1, CYTH4, SLC25A39, HCK, CYSLTR1, TRAF1, NFKB1, PAG1, SPG11, GALNT7, TMEM131, DHX15, HSPE1, SIGLEC10, CHST12, HIF1A, XRN2, PIK3CA, CHD4, RBM3, GPI, SH3GLB1, GALC, DSE, RNMT, MTMR1, SIPA1L1, ALS2, TOP2B, ACVR1B, PSMB10, IL17RB, ST8SIA6, PTPN7, TRIM24, CENPC, TEX15, IL18R1, CPEB4, LCP1, TNFRSF4, RBM26, DHRS9, CDK11A, TMEM255B, HLTF, TNIK, ETF1, ACOT7, P2RX1, UTRN, RNGTT, CD53, MRTO4, BLMH, STAT4, KIRREL3, HK2, NIN, BEGAIN, DHX38, PTPN6, RHOG, SIPA1, CCDC69, ENPP3, NRIP1, ST3GAL1, POLR2G, LIMK2, UQCRH, GOLGA4, OTULIN, RP2, TBL1X, PKM, ANKIB1, DNAJC15, ARRDC4, AFF2, USP10, CFAP97, LAMTOR2, RBM39, POU2F2, MARCHF2, ARHGAP25, APOBR, ZC3H18, MYRIP, ACTR2, VAPA, DDX27, PPM1H, ATP8B4, MAPK1, MCTP1, GON4L, ITGA2B, RAB37, TBC1D22A, DOCK10, SLC10A7, CCDC88B, RPAP2, AMHR2, CCDC7, P4HB, PLAUR, TJP2, MAP3K8, OXNAD1, DDHD1, TAPT1, PRPSAP2, PDE4A, IFITM2, TPSG1, ARHGEF12, HSPH1, PPM1B, CNKSR3, LCP2, CYB561D2, THOC7, NFATC1, HSPA6, FYB1, INHBA, KCNH2, CDK5, ALOX5AP, CEP135, XIAP, SKIC3, IDH2, SLF2, ARHGEF6, EPC1, BAZ1B, DEF6, PRPF40A, TPSAB1, NR4A3, IL2RG, LPCAT2, FAM241A, MRE11, NACC1, HSPA5, PRKCD, EIF4B, ST6GAL1, AKAP12, TLE4, GRIPAP1, EMC10, FAM107B, MIER1, CSF2RB, ITGAM, WASHC2C, EP300, HERC2, ENSA, PROSER1, REST, GPR35, GZMB, LMNB1, ZNRF1, SLC16A3, PBRM1, BRD10, LAT, NCF4, AKAP13, SPINT2, LYL1, BRI3BP, CKAP5, NCOA4, GGCX, RILPL2, HERC1, ZDHHC5, ERBIN, PDE4D, FLI1, STARD3NL, MAPK14, CYB561A3, UBAP2, RGS2, MACF1, UBA6, TET2, PTGS2, PRRC2C, CRISPLD1, XPC, SH3BGRL3, SNAP23, CAMK1, TYROBP, TIMM23, HYAL3, RABEP1, CSNK2A1, MITF, RASGRP4, EIF4G3, AP1G2, MAFF, RERE, RNF145, ZBTB41, EXT1, NSD2, TNFSF10, NT5DC2, PDCD6IP, KBTBD8, SULT1A1, SDSL, HNRNPA2B1, KCTD7, SEC61B, CST6, GOLGB1, RRBP1, EIF3J, NHSL3, SCAPER, HACD1, HIPK2, UBA5, EML4, HMGXB3, RELT, IL4R, ALAS1, SATB1, ESCO1, CNRIP1, CALM1, GCAT, FKBP3, ATF7IP2, ZRANB2, SYCP2L, SYTL2, MACIR, NUDT14, SMARCAD1, CCP110, CBX3, TBC1D30, HSD17B12, DENND1B, VCPIP1, ABCD3, ATP5PB, PICALM, ETNK1, HPRT1, CD300LF, PTPN1, PECR, CHD7, NBPF15, SAMD14, PPIP5K2, TEC, BTBD1, CYBA, VPS4B, CD48, FPGS, SPCS3, ARHGDIB, AGTPBP1, RASGRP3, STAM, PGLS, STK17B, RASA2, PLA2G2C, NUP210, AGAP3, SLC11A1, PLEKHG2, GPSM3, SCAF11, EGFL7, SCN2A, SLA, MTCL2, AKAP17A, CCL20, C21orf91, SLAMF1, TIPRL, CERS6, COL9A2, USP47, CMC2, TNFRSF18, CHD1, JPT1, KMT2E, RANBP6, TMEM154, ABRACL, RSRP1, STIM2, ARPC3, MTMR14, PLEKHA2, SPI1, CDK17, AGFG1, CEP85, CD274, RRAD, ORAI2, DYRK2, CTSH, SLC45A3, AVL9, COPA, DAPL1, MYO16, C11orf24, FRYL, IVD, AURKA, LCORL, CSF2, ZNF708, BAZ1A, CSGALNACT2, NOP58, PNP, HSP90B1, HK1, GNAQ, DOK2, KLHL6, ELL2, ZNF770, CCDC136, TMEM141, PRPF6, SUB1, NAF1, ITGB7, NPIPB5, KIF3A, NCOR2, DNAJC4, PWP1, STXBP5, ADCYAP1, SAMD9L, TUT7, CAP1, TNFSF14, SPACA3, BLTP1, ADORA3, BTG2, GP1BA, CKLF, POLD4, HYOU1, TNFRSF9, NAMPT, HS3ST1, ACTR3, MAML3, MCRIP2, ANKRD49, PHB2, PHYKPL, ZNF593, JCHAIN, LIF, FBXL22, BCO2, SEC11C, LRRC8B, FAR1, SFTPD, ACBD3, LACTB, GBGT1, WAS, IGBP1, C3AR1, MTHFD2L, PDE6G, OPHN1, TTN, BACC1, IFITM10, IER5, HDAC1, FMNL1, RAD21, FBXO9, APEX1, MIS18BP1, ANPEP, CAAP1, CTNNBL1, ARHGAP30, SLC7A5, RLF, TRNT1, KIF13B, GGNBP2, MRPL15, SLFN12, OSBPL8, STK4, PPP1R10, C1orf162, CHD6, IL6, DAPK1, SEMA7A, STAG2, ADCK2, AP2B1, UVRAG, UFD1, PPIB, RUNX1, NAP1L4, ACAP1, MS4A2, HSP90AA1, GADD45A, MLKL, LGALS9, ITSN2, CELF2, CLIP1, SFPQ, SETD2, PNMA1, ARHGAP31, COQ5, SLC39A11, CCL19, PIKFYVE, ARID4B, RRN3, TXNIP, MIIP, AQR, MATK, ENO3, ARPC2, NUDT22, KRAS, CCDC57, ETV3, UBN1, LPXN, ARSD, ADIPOR2, ITPRID2, PRSS57, TTC7B, FAH, SERINC2, TNIP1, USB1, GALNT6, MTFP1, CYLD, NTRK1, SH2D2A, MSN, SOS2, FAM13B, RAB33A, CCDC88A, TRAPPC10, TP53INP1, NUP88, CTTNBP2, TBCD, BPTF, GTF2I, ABHD2, EEF2K, PIM1, MTPN, EGLN1, SAMD9, DCBLD2, UBR5, POM121, CASP3, RBM28, MT1F, NUCLEOLIN, NKTR, CRELD2, PIH1D1, NT5C2, NFAT5, RAB3IP, HSD3B7, ARHGAP9, ICAM3, CDK12, NDFIP2, FSD1L, PAFAH1B1, PDIA6, MAML1, SYTL3, UGCG, GCSAML, PRG2, TBC1D7, CDC42EP3, ADCY7, RNF130, DCXR, GMFG, TTLL7, CASP10, APOC2, SAMSN1, NR5A2, MLLT6, PYCARD, ACP5, TMUB1, ARSK, ST3GAL4, BAZ2B, KPNA4, PLAT, HMGB3, SEPHS2, ANKRD36, CCDC122, PCNT, CMTM6, DBI, ADAM12, ASCC3, SMYD3, RHOBTB3, QPCT, HDGFL3, EMILIN2, PHF20L1, MPHOSPH9, ZBTB38, VAV3, SNX10, IL27RA, ABCC1, TESC, ZBTB43, CCL1, TALDO1, WDR1, POLR2J3, ERO1A, ZMYND8, BBLN, TRIP12, CCDC28B, NIPBL, IL33R, VMA22, RFESD, PLAU, RGS3, RASSF5, ARPC1B, GPD1L, KMT2C, GFRA3, ZC3H13, NFATC3, PRKACB, ZNF33A, RNFT1, CREM, GUCD1, ARFGEF1, SUPT4H1, TANC1, RIPOR2, LIMD2, FCGR2B, MBOAT7, SMC6, AKAP9, SMC3, MT2A, SLC25A13, ZFC3H1, MGME1, STAU1, MTM1, UNC119, MLLT1, MACO1, SLCO3A1, VCF2, BZW1, DOCK8, EXD3, SOCS4, DTNBP1, DUSP6, PRDM2, ABCB8, LSG1, TNFAIP8, MTHFD2, PLIN2, TSPAN32, ARHGAP18, TMEM217, SIL1, AK2, TAL1, IL13, ANKRD36C, CTSG, SLC2A6, FDX1, LMAN1, CDK6, KIT, NEDD9, IKZF3, BIRC3, ITCH, FBXO34, FCER1G, MANF, NFE2L3, KDM5A, KIDINS220, DDX60L, GNB1L, STRAP, PSME3IP1, HCFC2, PDXK, CLIC1, BHLHE40, PLEK, LAX1, SERPINB1, PAK1, REL, AP1S3, NBPF10, ZBTB1, CD22, SEC11A, DNAJC5B, MAOB, IRAK4, CTSD, SLC11A2, ZUP1, WAPL, HIVEP1, MT-ND6, CEP85L, SMIM12, LPCAT3, ANXA11, FFAR3, JAK3, SPTY2D1, PHF20, PPID, FERMT2, SLCO4A1, CD33, ZNF654, CBL, GRAP2, FXR1, ASL, COMMD3, TAB2, OPA1, MYL11, IQGAP1, CD52, TPI1, DNAJB11, CLCN3, SMC5, SYNJ1, SWAP70, UBXN1, BAX, IFIH1, ASCC2, USP16, IL3RA, GABPB1, ZC3H8, ARHGEF2, PSMB7, RNF19A, SLC26A2, NACA2, SIAH2, ABCC4, ZEB2, ATF7IP, CKM, EGR3, RALGAPA1, IL9R, PAK2, KCTD9, RSAD2, UXS1, SLC2A3, TOPORS, ARPC4, PYROXD2, ARMH1, TDG, ACSL4, ABHD17B, BTK, DOK3, TIPE1, ATP8A2, COMMD7, ANXA1, TMEM131L, CYBC1, COPZ1, XPO1, PALM2AKAP2, IGFLR1, IL10RA, SASH3, HCLS1, SYNGR2, GMPR, LIMS1, IFNAR2, BTN3A2, IMPA1, CPD, LAPTM5, DHX9, ARF5, PRKCB, TSPYL2, BST2, RFK, ALOX5, EIF3A, CAPNS1, DDX17, IL2RA, CD46, SPATA13, ARFGEF2, AGO4, PRP4K, SRGN, PRPF38B, GALNT3, BLOC1S6, PSME4, CCT5, SPECC1, NMI, LEO1, CDK13, RNASEH2B, ZNF644, TAF1D, CLU, PRKX, BATF, THRAP3, VAMP7, ZBTB32, PALLD, TMEM63A, ARPC5, MYO1G, BACH1, BASP1, LYPLA1, PKIB, PARVG, NSA2, TAOK1, MBD4, PCTP, PHACTR4, ADAR, BCL2A1, EDEM2, CDK15, MPP1, SOCS1, NEK1, INPP5D, POLM, P2RY14, HPGDS, IDS, PROM1, NCOA3, CHKA, B4GALT5, CLEC12A, CTPS2, KTN1, NR3C1, ITK, ZNF224, PAFAH1B3, AHR, CPSF2, SIGLEC6, ZNF609, PTBP3, HPGD, STAT3, GGT1, GPR183, TMEM176A, TIE1, EZR, CTSC, CKAP2, COPS3, BCL2L1, RFTN1, HEG1, C8orf82, RAB11FIP1, JARID2, PTGS1, SNX20, ST3GAL3, RAC2, KRT1, ACACA, LARP4, SLC35B1, MCTP2, STAG1, RENBP, PSMD1, ADAM8, GM2A, GNA15, ATG12, FBP1, PSMD13, KIAA0232, HAMP, C14orf93, ATP11B, U2SURP, RPS6KA3, KIF2A, CTTNBP2NL, PTP4A2, MAP3K2, ACER3, RBM19, ZFYVE28, TLNRD1, CNIH1, PSTPIP2, CD38, OTULINL, CALR, CCDC71L, STXBP6, RASAL3, TPR, TMF1, CCSER2, PPP1R18, YOD1, WDR44, TSTD2, UTS2, PLIN3, DRAP1, ATXN7L3B, RSBN1L, TPSD1, SNX29, AP1S2, VDAC1, PPP3CB, ZNF638, LDLRAD4, TERF2, CLINT1, CHD9, CLNK, DDX46, CCDC137, TLN1, PSPC1, SEMA4D, PTPN2, NOS1AP, RUNX3, DENND4A, SELPLG, LAIR1, SEC23B, ANKRD26, CUX1, RHBDD2, GALNT1, TAMALIN, YTHDF2, CCDC102B, CCNK, UNC5B, G3BP2, VASP, LARS1, TSEN54, EZH2, TAOK3, ZBED6, ARHGEF40, RGS16, CMTM3, NCF1, SCFD1, BMP2K, TBK1, SH3BP2, DMTF1, NKIRAS2, PEX1, TKT, PMS1, HBS1L, RBM25, SNRPD3, ADGRE2, IFNAR1, USP15, IGLL5, USP8, HAVCR2, QSER1, RPRD1A, SETX, CORO1B, SLC25A5, CUL5, YTHDC2, ASPSCR1, PGPEP1, CCDC14, TESPA1, ISG15, NKG7, POLR2B, HADHB, TTC39B, AKAP8L, PTPN18, UBR1, ATAD2B, NF1, PTPN9, ANKRD11, NBPF14, LASP1NB, LMO4, MLEC, RTF1, DUSP10, NUDT21, SKIL, SEC14L1, USP9X, CEP57, DROSHA, ITGA4, EEFSEC, PPP1CA, ANP32A, LTN1, KPNA3, SF3B1, DUSP4, SMAP2, TAPBP, JAKMIP2, CORO1A, PTPRA, USF3, IL10RB, MAP4K4, MCPH1, PLPP1, IRS2, ZC3H12A, ATP10A, CYRIB, KDM4A, TNFRSF8, DNAJB1, NBAS, GNA13, CSNK1A1, TMED8, CGAS, DPP8, PRKD3, NICOL1, SMARCA4, NNT, TSTD1, AIFM1, SLK, EMID1, FCGR2A, PSMD11, MAP4K5, TIAM2, SMCHD1, PCM1, RAB5A, VPS13C, PEX10, GPBP1, EPS15L1, GIGYF2, ZFAND2A, MED13, STRIP2, CHST11, XRN1, MALT1, AREG, MZB1, SPN, MCM3AP, VPS13A, FAIM, SPIRE1, CXCR4, VWA5A, TMEM176B, NSMCE2, VAMP8, PPP6R2, EXOSC6, FHOD1, SQLE, CATSPER1, ANKLE2, IRAK3, CD37, GNPTAB, NDEL1, MTSS1, SLC18A2, NCBP3, YY1, SP110, HDC, OGA, KLRG1, MAPK6, ACE, CHD3, UBXN4, RNF216, ATG16L2, EFHD2, WNK1, IRGQ, CTSW, ARMC5, SMARCA5, HSPA1A, FNBP4, HDHD2, DLC1, PLXNC1, SYAP1, ENO1, LYN, RNPEPL1, GATAD1, MOB3A, TMOD3, ZDHHC21, SLC66A2, PTPN22, TIMM17A, ZNF800, PDIA3, ZC3H15, CYTH3, DICER1, SNX14, RPN1, ZBED1, C5orf22, VEGFA, RCOR1, PRR14L, HCST, MRPS6, EVI2B, HSPD1, CSF1, PNPLA8, ATP6V0A2, COXFA4L3, EPAS1, OSM, CANX, ARGLU1, ENC1, PRKDC, USP37, TTYH2, TXK, STAC3, JAK2, TXNRD1, MRO, AKNA, IQGAP2, ASH1L, CD84, SFXN1, PNN, USP48, DENND3, UBASH3B, SSTR2, NBN, MYO1F, DPP4, SRGAP3, RGS10, PTPN11, NECAP2, MICALL2, LTC4S, TAF5L, HOOK3, PLGRKT, CFL1, SDF2L1, VPS37B, PAQR5, CCT3, FER, HMBOX1, CDC27, HADHA, ZNF511, HNRNPR, PAXBP1, CARD16, SHOC2, DHX36, NAA35, ZNF407, STXBP2, HMG20B, HECTD1, BCLAF1, CPPED1, CPA3, EHD1, PTPRC, CD82, SMC4, MBNL3, ENTPD5, PRKCA, KMT5B, RAPGEF2, BACE2, AKAP5, DNMBP, ATP13A3, CCSER1, NR4A1, SSR1, USP38, NAA10, TPM4, YWHAZ, GTF2E1, USP53, ZNF267, IFNGR2, LRCH4, PSMA5, UBE4A, SLFN5, SYNCRIP, GATA2, PHTF1, CADPS, H3-3A, CHM, C1GALT1, MOB1A, IL1RAP, SCN9A, UBE2G1

Column: 41467_2020_20358_MOESM6_ESM.xlsx-EP-gene
Caption: genes per cell could be detected (Supplementary Fig. 1a). Of these 81,026 single cells, 65,4**3**  Supplementary Data 3
Genes (97): PHLDA1, TXNDC17, MALL, TYMS, JPT1, PCNA, SFN, LYPD3, HMGA1, DSP, ATP1B3, S100A10, ARL4A, DBI, TMSB10, CKS2, OCIAD2, FXYD3, DSC2, HSPD1, CDC42SE1, CSTB, PPP1R14B, H4C3, PRRG4, CSTA, VAMP8, RHCG, SERPINE2, FABP5, S100A16, DSG3, TPD52, S100A9, S100A8, CTSC, SH3BGRL3, ARHGDIB, TUBA1C, SERPINB1, CRYAB, IGFBP2, SDF2L1, MAL, DMKN, VSNL1, TUBA1B, HSP90AA1, CLIC3, CD9, MT-CO2, CHCHD10, KRT16, PERP, CNFN, KRT18, S100A11, COL17A1, TXN, LYNX1, PTMA, HOPX, HSPA2, SPINT2, ANXA1, SYTL1, PFN1, CCL2, H2AZ1, IL1R2, GJB2, SLPI, TSPAN13, MT-CO1, TGFBI, GJA1, DERL3, KRT19, UGDH, DAPL1, JUP, PTHLH, TACSTD2, BHLHE40, STMN1, AQP3, TUBA4A, COL7A1, CXCL14, PCLAF, SGK1, CRABP2, S100A2, SLC2A1, S100A14, SDC1, MGST2

Column: 41467_2020_20358_MOESM6_ESM.xlsx-FIB-gene
Caption: genes per cell could be detected (Supplementary Fig. 1a). Of these 81,026 single cells, 65,4**3**  Supplementary Data 3
Genes (223): PTGS2, ISLR, CTSB, TNFRSF12A, MYC, HTRA1, PMP22, HTRA3, ALDH1A1, COL1A1, RARRES2, CPXM1, GAS1, QSOX1, PI16, CCN5, COMP, CERCAM, LOXL1, TNXB, DNAJB1, CYGB, MFAP4, CXCL1, ADD3, ANK2, OGN, CEBPB, UCHL1, IGFBP4, AKR1C1, GPNMB, IGFBP3, SVEP1, VCAN, S100A10, MSC, SOCS3, PTN, CFD, ADH1B, TIMP1, FOSB, TNFSF13B, IGF1, GSN, PDGFRL, LUM, RCN3, DKK1, GAS6, FOS, MOXD1, CAPG, ABCA8, PLPP3, KRT19, DCN, NEU1, ECM1, DUSP1, HSPB6, TMEM45A, CD248, EMP1, PLK2, PIM1, PCOLCE, S100A6, CEBPD, NR4A1, PLA2G2A, FBLN1, IGFBP6, BDKRB1, CCN1, LMCD1, SRPX, KDELR3, TMEM176B, PRSS23, C1QTNF3, PLTP, ID2, C3, SERPINF1, CFH, COL6A1, CTSK, FBN1, ZFP36L2, JUN, LTBP4, PTGFR, NBL1, EFEMP1, ITM2C, LGALS3BP, CXCL14, F3, SLIT2, SPOCK1, NOVA1, RSPO3, C1R, CST3, KRT10, PPIC, TCF21, SNAI2, LY6E, MMP2, TIMP3, DAB2, UGDH, MGST1, FSTL1, APOD, MXRA8, ZFP36, COL6A3, C7, CILP, UAP1, MDK, MATN2, DKK3, S100A4, OSR2, APOE, TUBA1A, AKR1C2, FBLN2, CRABP2, THBS2, FIBIN, PDGFRA, MFAP5, DPT, SLIT3, DHRS3, CLU, CTHRC1, CLEC11A, LSP1, ELN, THY1, PHGDH, LGALS1, ADM, PTGER3, NFATC2, COL14A1, COL12A1, HSPA1B, COL6A2, PTGES, GEM, SEMA3C, SPARC, PTGDS, FBLN5, LXN, SCARA5, SERPINE2, FAP, GADD45G, PODN, FAIM2, COL5A1, GREM1, COL5A2, KLF4, ESR1, FGF7, CCDC80, COL1A2, ACP5, ZFP36L1, KLF10, SPARCL1, SOD3, C1S, BGN, GPRC5A, MMP23B, TENT5A, ERRFI1, SERPINE1, MMP14, EGR1, PRELP, SPON2, CAV1, ABI3BP, SELENOP, CXCL12, SFRP4, PAMR1, ABL2, ANGPTL2, JUNB, OLFML3, PDPN, COL3A1, NNMT, BICC1, SFRP2, CCN2, RARRES1, PCOLCE2, RND3, SERPINH1, GSTM5, F10, SFRP1, IGF2, PLAC9, SPSB1, EMILIN1, BTG2, MGP, TCEAL7

Column: 41467_2020_20358_MOESM6_ESM.xlsx-SMC-gene
Caption: genes per cell could be detected (Supplementary Fig. 1a). Of these 81,026 single cells, 65,4**3**  Supplementary Data 3
Genes (201): RASD1, ZFHX3, MYLK, PTP4A3, SSTR2, APOLD1, CRISPLD2, TPM2, PPP1R14A, HES4, PDK4, A2M, TIMP3, ZNF141, MAT2A, HSPB1, FAM162B, PLN, MYL6, PRMT9, ADAMTS4, SLC7A5, TUBB2B, CRIP2, PRPH, ACTA2, CPE, PTK2, TCIM, ADAMTS9, VASN, PDLIM3, FLNA, CDH6, AKAP12, S100A4, SEPTIN4, RHOB, NET1, FHL5, STEAP4, WFDC1, SIK1, PCSK1N, MAFF, COL4A1, HEYL, PDLIM1, SGCA, TINAGL1, MEF2C, SYNM, IGFBP5, KIAA0040, EGFLAM, IGFBP7, PDGFA, MT1M, CRIP1, DNAJB9, TAGLN, KCNAB1, LPP, RGS16, MYH11, COL4A2, ZNF503, AXL, SERPINI1, PTMA, NTRK2, PPP1R12A, HOPX, ANGPT2, IER3, EFHD1, ADAMTS1, TPM1, NGF, PDGFRB, CNN1, CHCHD10, ADRA2A, IGFBP2, LBH, MUSTN1, COXFA4L2, FABP4, TSC22D1, SORBS2, SNCG, ETS2, MTHFD2, CSRP2, HIGD1B, FHL1, EPAS1, CCDC3, LMOD1, YBX3, C1QTNF1, MT1E, PHLDA2, ANGPTL4, HSPB7, JAG1, MGLL, COX4I2, SBSPON, GPX3, RBPMS2, ESAM, CRYAB, ACTN4, LGI4, CALD1, SLC25A4, NR4A2, CCNH, GJA4, ATP1B3, ACTN1, PARM1, CCL19, TBC1D1, MSRB3, ATF3, ADIRF, KRT18, CKB, CYCS, ITGA7, IL6, BCAM, MCAM, COL18A1, DSTN, MAP1B, NAMPT, JUNB, CH25H, TIPARP, BGN, CREM, NUDT4, ZNF331, DMPK, FHL2, THBD, DDIT4, PPP1R12B, ISYNA1, RASGRP2, CASQ2, ELOC, KCNE4, CDKN1A, ARID5A, EDNRB, TNC, C11orf96, ACTG2, AOC3, NEXN, CRIM1, MT1F, KCNMB1, ID4, TPPP3, NOTCH3, MT2A, GPRC5C, PCP4, MT1A, GUCY1A1, LIF, MYL9, CCL8, ECRG4, RGS5, PROCR, PHLDA1, OLFML2B, FRZB, CSRP1, ENAH, CD9, NR2F2, RAMP1, SYNPO2, RERGL, CPM, CAV2, GADD45B, PDLIM7, SYTL2, AOPEP, NR4A1, HSPD1, CCL2, MT1X

Column: 41467_2020_20358_MOESM6_ESM.xlsx-MEP-gene
Caption: genes per cell could be detected (Supplementary Fig. 1a). Of these 81,026 single cells, 65,4**3**  Supplementary Data 3
Genes (121): CENPW, SPEG, SLC25A4, MYL9, LPP, TGFB2, ATP1B1, PLN, MYH11, MAOB, FN1, MAP1B, SORBS2, HSPB8, ZFAND5, MYLK, TNFRSF12A, HMGB2, MYL6, MYOCD, ENTPD1, DKK3, TES, AXL, ACTN1, TNS1, TAGLN, PDLIM7, HAND2, PDLIM3, PALLD, HOPX, PGR, SMTN, CNN1, PCP4, LGALS1, CES1, BAG2, ENAH, TPM2, PFN1, SYT1, WFDC1, KLF6, CDC42EP3, TCEAL2, GATA2, PTMA, KCNMB1, CSRP1, NRP2, SVIL, CITED2, DDIT4L, TUBB2B, LMOD1, SORBS1, ACTG2, PPP1R14A, GJA1, STMN1, RHOB, ACTA2, CALD1, IDH2, GPR22, RAB31, LMCD1, CD9, ASPN, HSPB3, ACTN4, CRYAB, FILIP1, GAS6, FHL1, SNTB2, SYNPO2, A2M, HSPB1, DES, MCAM, FGF7, ADAM19, CHRDL2, TPM1, TGM2, TUBB2A, SPARCL1, PRUNE2, COL4A1, TSPAN2, DSTN, PPP1R12A, FLNA, FAM162B, C12orf75, HSD17B6, KCNMA1, MSRB3, COL4A2, NCAM1, HACD1, PTGER2, RAMP1, PGM5, CCN2, MASP1, CKB, SULF1, TINAGL1, LIMS2, H2AZ1, POLR1F, ACTB, TUBA1A, FILIP1L, PPP1R12B, SLMAP, NEXN

Column: 41467_2020_20358_MOESM6_ESM.xlsx-EC-gene
Caption: genes per cell could be detected (Supplementary Fig. 1a). Of these 81,026 single cells, 65,4**3**  Supplementary Data 3
Genes (337): S100A16, LRRC8C, SOCS3, TXNIP, PRKCH, TMEM70, ESAM, CDC42EP3, PRXL2A, ABCB1, LY96, ZNF385D, SGK1, TIFA, BAG3, MAGI1, THBD, LEPR, RND1, THSD7A, IER2, CD320, CNKSR3, SERPINB1, CLU, VWF, LIFR, RPGR, KDR, HYAL2, PTPRM, HLA-B, OCIAD2, PPIC, AKR1C3, AQP1, LRATD2, STMN1, SMAGP, HAPLN3, HLA-A, MLKL, APOLD1, PKP4, STC1, STX11, SPRY1, MMRN2, ENPP2, RBP7, MAST4, PLVAP, FNIP2, ACTN4, SHANK3, IFIT3, CCL14, ACTN1, SELP, AKAP12, CYYR1, CDH5, CAV2, NDRG1, CTSH, CFI, HSPG2, NOSTRIN, FAM241A, PTPRB, IPO11, KANK3, MALL, CRIM1, CLEC14A, HMGA1, MEF2C, MCTP1, MEOX1, NFKBIA, HLA-DPB1, COL15A1, FAM107A, INSIG1, ARHGAP29, CLDN5, GADD45A, EGFL7, MPZL2, TNFSF10, CTSC, HIF1A, BHLHE40, ICAM1, WARS1, HBEGF, TMEM88, SNTB2, ZNF267, ELK3, MMRN1, IFI44L, TEK, ANGPT2, CD34, HSPA1A, TPD52L1, ELOVL7, TGFBR2, RNASE1, CCRL2, NQO1, CMIP, RUNDC3B, ETS2, CSGALNACT1, GMFG, OLFM1, ETS1, RCAN1, SOX17, ARRDC3, ADM5, MX1, AHR, GASK1B, GIMAP4, KANK1, B2M, TCF4, MARCKSL1, TIE1, ABI3, NCOA7, DNASE1L3, S1PR1, PODXL, NEDD9, RHOJ, SNAI1, ECSCR, SELE, ADAM15, ADGRL4, EVL, TSPAN7, SPHK1, EPAS1, ITGB4, KLF6, LPAR6, ATP1A1, TESC, IGFBP2, LMCD1, HEG1, GNG11, EHD4, SLCO4A1, WWTR1, SWAP70, SOX18, NRN1, A2M, RAMP3, IL1R1, BMP2, CFLAR, RNF19B, SYT15, DIPK2B, CDKN1A, KLF2, ITM2A, PTMA, TSPAN13, BCAM, PRCP, IRF7, NES, IL3RA, ADCY4, HLA-DPA1, MTUS1, HSPA2, ARID5A, FLT1, CYTL1, HLA-E, ENG, ITPRID2, DUSP6, NEURL1B, CD93, BIRC3, IFI27, TSHZ2, HLA-DQB1, FOSL1, DUSP5, TRIB1, GIMAP1, ELOC, UPP1, RAMP2, RALGDS, SASH1, CCL23, ARL4A, RASIP1, HOXB7, SEC14L1, PDE2A, SH3BGRL2, CYTH1, DLC1, HES1, ID1, MGST2, RAPGEF4, CSF3, ZFAND5, GJA1, ODC1, NHERF2, EMCN, CD79B, ZFP36, TMEM273, VCAM1, CARD16, SYNE2, ITGA6, RDX, ARPC1B, GPM6A, CPLX1, SCARF1, GIMAP5, ERG, CD200, GIMAP6, KCTD12, DNAJB4, LIMS2, LDB2, HLA-DRA, BAZ1A, PTPRE, LMO2, TFPI, CPXM2, HLA-DMA, SOX7, EDN1, SNCG, MIDN, MGLL, CAVIN2, GFOD1, HLA-DRB1, ABCG2, IL33, ADGRG1, ROBO4, SHE, PDLIM1, AP1S2, CYP1B1, ACKR1, PLAT, PALMD, CCDC69, MYCT1, PIK3R3, ISG15, CRIP2, HMOX1, FLNB, PIM3, NPDC1, TSC22D1, LRRFIP1, SLC2A3, ENTPD1, MED24, FLI1, NFIB, SLCO2A1, TAMALIN, ICAM2, TINAGL1, BST2, SYNGR2, C1orf115, LRRC32, ADAMTS9, RAI14, LDLR, GIMAP7, LAP3, FAM167B, IL6, YBX3, ICA1, EFNA1, SLC25A25, TMSB10, CALCRL, C2CD4B, HOXD8, PLIN2, DUSP23, ITGA5, SSH1, CEMIP2, TM4SF1, CLEC2B, GPIHBP1, DOCK9, ADGRF5, TNFAIP3, SPARCL1, JAM2, CD74, LRRC1, TM4SF18, TFPI2, PLEKHG1, CX3CL1, PCDH17, CRACR2B, EMP1, PNP, ADRB2, ID3, IFITM1

Column: 41467_2020_20358_MOESM6_ESM.xlsx-LEC-gene
Caption: genes per cell could be detected (Supplementary Fig. 1a). Of these 81,026 single cells, 65,4**3**  Supplementary Data 3
Genes (242): SMAGP, MARCKSL1, PTPRE, HBB, CD9, ARHGAP29, GJA1, RHOJ, TRIB1, PPIC, CTSH, ADCY4, IPO11, CCL21, NEDD9, BEX5, BMP2, TUBA4A, RCAN1, VPS35L, RBP1, TSPAN15, SMTN, MGST2, CTSD, NR2F2, FGL2, CSGALNACT1, TM4SF1, NUDT4, CREB5, GIMAP7, CNKSR3, IRF8, TUBA1A, PRCP, TIE1, HSPG2, KRT18, STON2, ELK3, KLF2, KLHL4, CALCRL, LRATD1, FCGR2A, ZFP36, HES1, LYN, SH3BGRL2, MARCKS, GPM6A, NRP2, JUNB, B3GNT5, RDX, PERP, ECSCR, KCTD12, SLC38A1, SGIP1, ASGR1, DKK3, IGF1, CYP1B1, IER2, APOLD1, ACTN1, DPP4, TNFSF10, SMAD1, HLA-A, RASGRP3, FLNB, PROX1, KDR, TMSB10, DUSP1, FOSB, NHERF2, BCL6B, THBD, MAGI1, FSCN1, PTX3, PHLDB2, BAALC, TFPI, LDB2, GIMAP1, LIPA, YBX3, STMN1, LAPTM5, ETS1, NNMT, LTC4S, JCAD, GPR146, SLC24A1, MTUS1, SWAP70, MEF2C, TM4SF18, SCN3B, EPAS1, DIPK2B, GNG11, IGFBP7, LGALS9, AKAP12, HS3ST1, FOS, KBTBD11, PDPN, GMFG, IFIT3, PHLDA1, SHE, GIMAP5, RAMP2, CCL14, ID1, TIMP3, NICOL1, LMO2, QSOX1, FLNC, JUN, CRTAC1, SPHK1, AKR1C3, ARL4A, ODC1, CDH5, ERG, LY96, KLF4, MAFF, DNAJB4, SEMA6A, NDRG1, PRXL2A, ICAM1, NFIB, SNTB2, NFKBIA, GIMAP8, SYNE2, GIMAP6, WARS1, EDNRB, YWHAH, ITGB4, HSPB1, DLL4, PDE2A, CAV1, PLPP1, FABP5, TBX1, CD200, KANK3, PROCR, TNS1, TSPAN7, CRACR2B, S100A16, BTBD7, ROBO4, PDLIM1, CRIP2, PRKCH, PGM5, TFF3, CHRDL1, EFNA1, CFI, CCDC102B, PRSS23, WWTR1, ADRB2, SYNM, S100A10, MMRN1, TSHZ2, DLC1, CNTNAP3B, GIMAP4, FN1, TGFBR2, JUP, NFATC1, KLF6, CITED2, TEK, CLDN5, FABP4, CAV2, NMNAT2, CMC1, HOXD8, HLA-B, EFNA5, F8, HHEX, FLT4, CARD16, RGS16, STXBP6, SOX4, HSPA2, STC1, GADD45B, HLA-E, LYVE1, CD36, DBN1, RALGAPA2, MFNG, EDN1, VWF, CAVIN2, ANGPT2, DUSP6, ICAM2, ADAMTS9, EGFL7, MYCT1, ANXA3, ELOC, PODXL, NRN1, H2AZ1, HYAL2, CCND1, LOX, SCARF1, PPFIBP1, C6orf141, SNCG, KLF10
